Source: Rummagene, which extracts columns of genes from supplementary tables. Genes are given as human symbols even where the study used another organism, and not in the table's order.

Genes (6): DOK5 VDR OPN5 SLC45A2 EIF2S3 TYRP1
Column: jpsa-61-2024015.nxml-Table_1-Gene

Paper: PMC11130394
